Source: Rummagene, which extracts columns of genes from supplementary tables. Genes are given as human symbols even where the study used another organism, and not in the table's order.

Genes (14): AGER, CCL2, COL6A5, CRNN, FANK1, FOXJ1, KRTDAP, LDHA, MGARP, MINAR1, MMP12, MYH7, PLA2G4D, RNASE8
Column: 12864_2020_Article_7301.nxml--Gene_symbol
Caption: eight genes tested, significant differences in relative expression were validated for ECCP (p = 0.0**2**)  Summary of genes selected for follow up analysis by RT-qPCRECCPaCDHR4CDSNMCP1MMP12MUC21SPBNZACN

Genes (6): CCL2, CDHR4, CDSN, MMP12, MUC21, ZACN
Column: 12864_2020_Article_7301.nxml--Gene

Paper: PMC7733274
